Paper: PMC9239930
Source: Rummagene, which extracts columns of genes from supplementary tables. Genes are given as human symbols even where the study used another organism, and not in the table's order.

Column: 10571_2021_1062_MOESM1_ESM.docx-2-GAPDH
Caption: Supplementary file1 (DOCX 709 KB)
Genes (9): ARC BAX BCL2 CREB1 DLG4 EGR1 GAPDH SYP TBP

Column: 10571_2021_1062_MOESM1_ESM.docx-5-Gene
Caption: Supplementary file1 (DOCX 709 KB)
Genes (7): BAX BCL2 BDNF CREB1 DLG4 NTRK2 SYP
